Paper: PMC10362925
Source: Rummagene, which extracts columns of genes from supplementary tables. Genes are given as human symbols even where the study used another organism, and not in the table's order.

Column: iovs-64-10-23_s003.xlsx-Sheet1-Gene; iovs-64-10-23_s002.xlsx-Sheet1-Gene_Symbol
Caption: this cohort. A total of 96 candidate causative variants were identified (Supplementary Tables S2, **S3**)  Supplement 3
Genes (7): CDH23, CLRN1, ARSG, ADGRV1, USH1C, MYO7A, USH2A
